Paper: PMC11245994 (part 2 of 2)
Gene lists read by software from the paper's tables and supplementary files (Rummagene). Names were converted to human gene symbols, whatever the organism studied; row order is not kept.

Column: mmc2.xls-Inflammation_targets-Unnamed_2
Genes (61): CDH1, SERPINB3, NTN1, CD28, S100A7, CD38, ADIPOR2, TNFSF12, TYROBP, BPI, CYP7B1, SFTPD, CD163, CXCL11, SLC28A2, C4B, VEGFB, APLN, CCL18, STC1, BST1, CXCL12, THBD, CCL13, C4A, CD47, TGM2, S100A12, SPRR1B, SERPINB4, CXCL6, CCL19, SERPING1, CD83, CXCL14, DAP3, C3, TFPI2, YWHAG, TIMP4, VTN, TNFSF13, C5AR1, CCL1, VIP, CACNA1C, LACRT, YWHAH, C3AR1, BSG, CD48, TNFRSF18, NAT1, CD68, VCAM1, SLC28A3, SELE, IL32, CAMP, TLR3, TMSB4X

Column: mmc2.xls-Inflammation_targets-GeneCards_database
Genes (1842): RBCK1, NPHP1, IL17B, NKX2-1, HLA-DPB1, ALPP, GPS2, NPHS1, PNPLA3, PLA2G3, ANPEP, CTSC, DEFB103B, BIRC2, IL17D, TNPO3, LBP, ENPP7, FGF7, PTEN, SPINT2, RIPK1, EPX, COL6A2, IL17A, CXCL5, IL2RG, RAP1A, NINJ1, GFI1, GAPDH, TFF3, KIT, IGFBP1, DKK1, APLN, TSHR, S100A7A, BCL10, ACE2, MACIR, MC1R, TRIM33, COL4A5, TNC, EZH2, SELP, PRG4, FABP5, TNF, WIPF1, TNFRSF10B, S1PR1, PRKAA1, HCRT, FGF2, FOCAD, SKIC3, TNFRSF13B, LOX, GPBAR1, COL1A1, CD5L, CSF1R, APP, TLR9, FADD, CD209, DNAH11, HYDIN, ANGPTL2, EPHX2, RB1, VDR, MVK, GAS6, TNFRSF10A, TRADD, SEMA3A, TTC21B, UCP2, ITGAE, CXADR, ADIPOQ, LAMA4, DNAAF19, FGA, SPP1, TUG1, AQP1, TCF7, NEFL, VIP, CD59, CX3CL1, OCLN, GRK1, TLR10, GBA1, APOC3, DKC1, CFHR5, IGFBP2, CYP4F2, IL1A, SETD2, MLXIPL, DNASE1, TF, MIF, GAA, PTX3, MAFK, TBX21, FLNA, COL11A1, NLRP14, FPR3, CEBPA, CYP2B6, HABP2, ITGA2, ENPP2, CYCS, MEP1B, CD36, FUT2, RANBP2, SLIT2, LGALS1, NKG7, BANK1, PLAT, WAS, CARD16, AMH, LGALS2, ZAP70, G6PC1, POSTN, DNAH1, EGF, DAPK1, STK36, SOD2, GSTT1, MYC, CCR9, IFNA4, SLC6A4, COL4A3, CCL27, COX5A, CYP1A2, PTGFR, NR4A2, RNASEH2C, PRG2, BIRC3, ACADVL, GATA1, ENO2, ACE, CR2, LMX1B, SLC11A1, TP53, ADORA2B, DOCK8, MECP2, NLRC5, LAMA3, KRT18, PTGDR, MAD1L1, INPP5E, CPA1, FOXO3, BLK, IGF2, CCR7, RTN3, CBS, APEX1, HSPA8, ATF3, KRAS, GPX1, FABP4, IL6ST, MMACHC, BRINP3, LPAR1, DPEP1, PDGFRL, TACR1, VWF, MAPK14, ERBB3, ACKR2, SCD, PSMB9, ABCB1, CXCL14, NEK10, ANGPT2, GDNF, TRAF6, RNF213, STING1, PRKCE, POU2AF1, EPRS1, IRAK2, CASP9, TRPV1, IFITM3, SEPSECS, CYP3A4, SERPINA1, FGF1, AXL, NPSR1, RAC1, RNASEH2A, FOXP1, TYROBP, JUNB, PIK3R1, NPHP4, ZNF580, MMP12, MMP8, PLAUR, TNFSF18, RORA, MTUS2, EPHB2, ITPR1, NGFR, EP300, CFAP74, GJB2, TRIM65, KRT6A, PRKACA, ZNF354A, FABP2, FGFR3, MYSM1, DUOX2, HSPA5, IL21, HPS1, POLR1C, FGB, COL17A1, RPS6KA5, RELN, RSPH3, STK4, FOXC1, POMC, ITIH4, GCH1, DICER1, UCN, CYLD, CDKN1A, NGF, LIF, SFRP5, FAM111B, CD81, CCR4, STAT5A, SMAD7, COL18A1, NR2F1, SPINK1, BMP4, DEFA1, PDE7A, HTRA1, PPARD, CXCR2, CASP14, DOCK2, KLRC4, DCLRE1C, BSG, FERMT3, MST1, FGF21, FGF23, P2RY6, CD84, CD163, NOX4, SLC26A3, PLA2G2A, ODAD3, MAP3K7, MC3R, HMGB2, GZMA, IL10RB, RC3H1, DNAAF4, RIOX2, MEFV, NPM1, POLG, ODAD1, IRGM, RAB27A, CYP4F3, NR5A2, RNF31, THBS4, CDC42, NQO1, NDFIP1, TLR1, PSTPIP2, MMEL1, TSC1, SELENOS, C5AR1, DMBT1, UBB, GSN, CBL, TLR4, MCAM, ADORA2A, PTH, PTGS2, AXIN1, NCF4, SCT, AFP, SAMHD1, PRSS3, PIAS1, MAPK1, TNFSF10, PGM3, PRRC2A, APOC2, TNFSF13B, TERT, CLCA1, FOXP2, NF1, ACKR1, IL36G, CD40, CTNNB1, CHI3L1, PLCG1, TNFRSF4, MYD88, TIRAP, EGR1, IL17F, IFNA21, ADCY7, GAL, RHOD, NOD2, SOST, DEFB126, MUC2, DHFR, ATP11A, TNFRSF9, CD14, PROS1, SLC22A5, FPR1, IRF2BP2, CCN6, RNASE2, RSPH4A, DRC1, CHUK, STAT2, SNCA, CYP7A1, GHRL, MB, PIM1, B2M, ASXL1, TGIF1, IL16, AQP4, CCL8, WFS1, TP73, FCHO1, CHRM3, HBB, FBXL19, DNAAF1, MAP3K8, GFRA1, TAP1, CXCR1, LCN2, PDK1, IL12A, EBI3, C1QC, CAST, PLA2G7, SIGLEC8, SOD1, SLC39A4, OLR1, KRT19, TXN, CYP27B1, TTR, ACVR1, PDE5A, CPT2, IL12RB2, IL10, HLA-DQA2, CCL7, ERAP1, S100A7, SPIB, TSC22D3, ADAMTS1, SDHA, PADI4, HCK, FCN2, PAX6, ADORA3, SLC2A1, TJP1, TWIST1, IL37, SRP19, SGK1, VEGFD, CTSG, CRP, C1QA, GBP5, SLC26A9, OCRL, CXCL10, F5, MRTFA, BMPR2, SMAD2, IKZF1, PDE4D, NFKB2, TNFRSF11A, LYVE1, CHRNA7, IFNG, F11R, NFE2L2, FTL, VASP, UBD, TBX5, REL, POLR2F, IL4, LALBA, NR3C1, TJP2, GZMB, NOS1, FXR1, CYP2D6, ABCA3, F2, RC3H2, PRKCD, AKR1D1, PPARA, FOS, GPR35, TNFRSF25, LPCAT3, TIMP3, PPARG, FCGR3B, LY96, TNFRSF21, CLEC4C, DUOX1, PGF, ATG16L1, SMAD3, ITGA4, SAT1, VEGFA, HDAC4, RAG1, PIGR, CGA, CSF3, PRNP, IL15RA, TPO, SLC22A4, PTGER3, HTR3A, PRMT5, PDE3B, RAG2, ADAMTS5, P2RX3, TMPRSS15, COMT, MTHFR, SPN, GALNT3, IFNA2, CD1D, JMJD6, EZR, FCAR, RNASEL, AGER, MX1, CASP4, UROD, SCGB3A2, LTF, CTLA4, ERG, ALOX5AP, BMP2, NLRP8, CALCA, SHBG, AR, CNTF, KRT20, MLX, POLA1, SMAD4, ADAR, IQCB1, IGFBP3, LDHA, GP1BA, PAPPA, CD274, CLDN3, PLEC, LRRC56, BDNF, STUB1, PKP2, TET2, CD68, PPIG, ITGB2, MSH2, PRSS2, IARS1, COL4A4, NLRP11, PRKAA2, TLR6, CMKLR1, RHBDF2, GRN, ALOX5, LMBRD1, CCL18, CERK, FLG, SLC9A3, ATP4A, IL6R, NLRP7, MTUS1, IL1B, IRF5, MFN2, LPIN1, CXCL2, IL5, HBEGF, F2R, IL1RAPL2, BCL2, IL10RA, MMUT, MASP2, UBAC2, GPR32, CTSD, SUCNR1, PANX1, SLC40A1, PHF11, BLOC1S6, RIPK2, SST, NOX1, S100A12, CCL22, FEM1A, ATG5, FKBP5, IDO1, PTK2, STX1A, HAVCR1, CASP1, CRH, TIMP4, RLBP1, LTB, RSPH1, CD58, SFTPA1, ITK, F13B, DEFB1, CD69, SLCO1B1, PNPLA2, CYBA, TBXA2R, ALDH2, GH1, NME5, BAG3, TIPE2, LEP, ABCC2, PLA2G2D, CFI, FGF19, NOS3, AIF1, SELE, UBC, SCNN1B, PROC, TSLP, PSTPIP1, TRAF3IP2, GDF15, PECAM1, SLC5A2, ECE1, NLRP13, IFNAR1, NOX5, SHC1, COCH, SHARPIN, OXT, TRAF1, IRF8, USP18, ABCG8, COL3A1, LPIN2, CASP7, SERPINE1, TFF2, KLKB1, TNFSF11, DST, DEFB4B, AIM2, PLG, FCER2, RPL13A, IFNGR2, TAB1, CEACAM5, PIK3C2A, SFRP2, MT-ND1, IFNL1, PTPRO, AARS1, FCGR2A, HJV, CDH26, FGF10, OPRM1, CD55, AICDA, PCSK9, RELA, TICAM1, UNC93B1, ARG1, ABCB4, FMR1, ERBB2, TIMP2, NPY, IL3, ISG15, NLRP1, MYDGF, ORM1, RNF125, CASP10, IL36R, TTN, MUC7, TMSB4X, IRF7, IRAK1, APCS, LPO, LDLR, C1QBP, MET, EIF2AK2, CLDN1, HLA-DQB1, SOCS3, TREM2, F2RL1, TNFSF15, SH2B3, CXCL6, IL33R, NOD1, ADA, KL, IPO8, HDAC1, PIN1, AOC3, CLEC1A, ARRB2, MLH1, SFTPA2, GNE, S100B, INS, PTGES, CP, RASGRP1, FST, MTDH, HP, CSF1, NRP1, APOH, P2RY2, GPX4, MERTK, CCL20, PDGFB, GGT1, CLEC12A, SIRT6, TNFRSF8, VCAN, CYBC1, SPARC, SMARCA4, LAMB3, STAT4, SQSTM1, SLC39A7, COL5A2, REN, HRH4, GATA4, FAP, KCNN4, FCN3, ADGRE5, TFF1, ORM2, PKM, IKBKE, PGR, HSPD1, DNAI2, CDH5, RPS27A, HMGB1, TGFA, MAP2K1, PLA2G4A, CSF3R, DNAAF2, BRCA1, TAB2, PAFAH1B1, ACAN, EDN1, LPL, PLCG2, GATA2, KRT14, PLA2G6, C4A, PLA2G5, CLEC4E, ATRIP, PTGDR2, HPGD, CTSL, DNASE2, EPCAM, PI4KA, WT1, LTC4S, LACC1, CASR, IL2RB, CD86, JAM3, KCNJ11, DNM1L, ANGPT1, RORC, ALB, VEGFC, MUC1, ADH1B, CCN1, TCIRG1, CCL5, LST1, KARS1, DRC4, CD80, PLA2G10, FBXO11, TBK1, CD244, NFKB1, TNFRSF1A, NTRK1, MUC5AC, SAA1, COL5A1, PSMB4, DNAJB1, GUSB, ELF4, HSPA1A, PON1, HSD11B1, IL24, FERMT1, CLEC7A, F7, IFI35, CFP, C3AR1, IFNGR1, IFNL3, TSC2, MSH6, HNF1A, RPE65, OSM, UMOD, APOA1, ODAD4, YAP1, ESR2, DNAH5, FSTL1, LGALS3BP, STX11, P4HA2, WDR19, SERPIND1, CFLAR, ITGB4, METTL3, COXFA4L3, ICOS, S100A8, SRC, SERPINB2, IL17RC, ARPC1B, MFHAS1, FHL1, CYP1B1, IL13RA1, NEK7, SCGB1A1, KDM6B, MPZ, ICAM3, ICAM2, TLR2, FGFR2, MBL2, PIK3CA, TPT1, TEK, RSPH9, PROKR1, JAK1, DNAL1, IVNS1ABP, HRH2, ACTA2, CARD11, ATP12A, PTPN6, IL18BP, MMP7, ELF3, TLR5, LRBA, SLC29A3, SCARB1, MYOC, SELPLG, IFNAR2-IL10RB, PDE4A, DNAAF3, CHEK2, SIK3, NR1H2, CCN2, KLF2, MAPK7, IL36RN, ALMS1, SSB, PTPN11, RUNX2, ITGA2B, TKT, TRAF2, LEPR, CA2, JAK3, IL9, HSPG2, SCN9A, IVL, HYOU1, ALOX15, RIGI, NOS2, ABCD1, GSDMD, PML, FGFR4, SPTAN1, GSTP1, DMD, TRB, SERPINA6, CD151, CTNNA1, TRPM2, MUC3A, IREB2, FBLN5, A2M, CXCL11, CCR10, FERMT2, TAGLN, FASN, HIF1A, HDAC9, CCL3, TFRC, FBN1, CYP2E1, IL2RA, ITGAM, ZC3H12A, CTSB, CAT, MTTP, ANXA2, NRAS, LAMC2, CXCL8, FFAR4, DNAAF6, PRSS1, CXCR5, SLC17A5, ATM, HSP90AA1, MYLK, CCR5, C1QB, OTULIN, SPHK1, AMN, MS4A1, IL23R, F2RL3, NLRP6, IL13RA2, FLT4, CAV1, AIMP1, PIGA, CDK4, ADA2, CAPN5, INVS, TNFRSF1B, IL2, MYH11, CFAP300, PPBP, CAMP, AGT, ESR1, PDPN, MSR1, ATP7B, BIRC5, RHOA, XDH, FCGR3A, MRC1, CCL19, MCIDAS, KRT7, MUC5B, TNFRSF6B, SERPINA4, STAT6, DNAH9, PXK, SOCS1, IL36A, EXTL3, SFTPB, PLCE1, TAC1, SERPINB1, CD160, HK1, LRG1, CDKN3, RARB, SIRPA, APOL1, ERVW-1, MAPK3, GPX3, SFTPD, TRPC6, JUN, MADCAM1, HAX1, PRL, HSPB1, ELANE, ZEB1, LGALS9, CCK, PRKN, BSCL2, MMP3, SERPINC1, TRPM8, GPR65, CXCR6, CALR, PTPN2, AKT1, UGT1A1, CDKN1B, LGALS8, VTN, FOXP3, FAS, TOM1, MME, MKI67, TGFBR2, CCL24, XIAP, PDGFRA, KRT8, UBA1, ITGAL, C4B, AEBP1, ARG2, SLPI, DARS2, TARDBP, ABCA4, SYK, NPPA, CCR8, GNAS, NLRP9, LPA, P2RY12, MEN1, EDNRA, MLKL, SNAI1, ENO1, STXBP2, EPO, MITF, LSM11, CDKN2A, IKBKB, DEFA5, KLRB1, HSPA4, DNAAF11, ATP7A, TNNI3, IL18R1, APOB, CCND1, MAP3K14, ZMPSTE24, LIPG, MED12, CPOX, IL36B, CR1, CEACAM6, E2F1, ANXA5, ABCC6, CSF2, CD44, PTPN1, ITLN1, SKIC2, C3, CLEC4A, MMP10, SIK1, GFAP, COL2A1, IRF3, ITGAX, CYP1A1, EBAG9, LAMP2, CYSLTR1, SRP54, MAPT, AGPAT2, CRLF2, MS4A2, IL1R1, IFT140, ZNRF1, FN1, AKT2, NAT2, KRT1, SERPINA12, MAP2K4, IKBKG, PXN, SLC10A1, TMCO1, CXCL1, CRHBP, AGTR1, GJA1, TGFB2, BCL2L1, COX15, FGL2, MTHFD1, CDC73, S100A4, BCL6, IGF1, DPP9, CD200R1, CNP, ETS1, PTGS1, SERPINH1, ENTPD1, TTC12, PPIA, MSN, CLEC4D, F8, APOE, CCL1, CD8A, FOXJ1, GRB2, THBD, BRCA2, TNFSF14, CPB2, ADAMTS13, HPX, ODAD2, PAX2, HPSE, CNR1, IL4R, ORMDL3, PPP1CA, F13A1, FLT3LG, SRPRA, TNFSF12, AHSG, RFXAP, IL22RA1, FYN, THPO, TCN2, LRRK2, ZNFX1, HDAC2, PTGER2, CD4, PDCD1, NR0B2, GSK3B, TNNT2, OTOP1, STAT3, MAVS, CD5, NCF2, HSD3B7, CCR1, MBTPS2, INTU, TLR8, ABCB11, ADAM17, CYSLTR2, MBP, NAIP, NR1D2, OPTN, DYSF, TXNIP, TPMT, KRT6B, DNAH7, NFKBIB, PIK3CG, HSP90AB1, CDK9, CYP19A1, SULT1A3, TAP2, TLR3, IFI16, RARRES2, THY1, FCER1A, GPHN, ITGAV, HLA-DPA1, CD27, NAMPT, DNMT3A, FASLG, COMP, NFKBIL1, TLR7, CHRNG, SPINK5, TYMP, SERPINF2, SUPT20H, PRKCA, NR3C2, BGN, CCL23, HSPA1B, MAZ, NLRP12, S100A9, IL17C, ITPKC, FURIN, KLF6, STAT5B, DCN, PLAA, CLEC5A, AGTR2, IL17RA, GCLC, IL13, CREB1, CXCL3, IFNA6, TNIP1, FMNL2, MAP3K5, SLC39A8, PYCARD, CCL13, PRDM1, A4GALT, CD28, CCL2, CHIT1, PON2, TFAP2A, TNFRSF11B, DUSP1, P2RX7, FCGR1A, HFE, CLU, CEBPE, CCL4, IL31, HTR1A, CSTA, GATA3, TP63, THBS1, REG3A, USB1, IRAK4, HMOX1, ADCY10, TGFB1, ENG, ABCA1, PLAU, FADS2, CCDC39, PIK3CB, CETP, FGG, IL25, AHI1, ABL1, INAVA, USP50, SAG, CCRL2, IL38, STAT1, PLGRKT, AHR, NLRP2, SREBF1, ACP5, DNAI1, BAX, IL23A, MMP9, PRXL2A, ALK, TGFB3, ITGB1, KRT16, RETN, RO60, IL11, RBP4, ATP1A3, CD1A, NPPB, F3, ADAMTS4, LGALS3, MUTYH, MUC16, PTGDS, AMACR, CEACAM8, CXCL13, SIK2, WNT5A, TTC7A, COPA, CD34, BPI, GSTM1, SH2D1A, KRT10, SLC26A4, PREP, BGLAP, LYN, TNFRSF13C, SOD3, CCL17, PDGFRB, KDR, HLA-G, HLA-A, CMA1, DPP4, A2ML1, TMEM67, CFB, NTS, LIN54, GJB1, CNTNAP1, CD19, ILRUN, ANKH, IL6, CHIA, STK11, NLRX1, TIMP1, CISH, ERAP2, SLC37A4, LTA4H, ZFP36, PERCC1, GC, NOTCH1, ST6GALNAC1, SP1, EDIL3, CTRC, GAST, TINCR, NR4A3, CASP8, CHGA, TREML1, CRHR1, AP3B1, CST9, NT5E, NF2, KRT17, XBP1, CGAS, NBN, GHR, NR4A1, KIAA0319L, MKKS, PTGER4, ATP8B1, MMP1, GPI, NR1H3, ELP4, CNR2, C5, IL15, PIK3CD, FBXO3, ZMYND10, IL1R2, IL18RAP, LCAT, LGALS4, TCF4, TRAF3, ITGA5, CYP2C19, ELN, RFX5, MYOM2, C1R, HMGCR, KLF4, IL33, GATA6, SLC15A1, SAA4, PTPRC, FAM13A, FLNC, OGG1, TNFAIP3, CD46, SERPINB4, CEP290, BDKRB2, WDR1, RUNX1, CYP3A5, TFR2, APC, MALT1, TNFSF4, DEFB114, NFKBIA, SPI1, GCG, ITCH, LORICRIN, CFH, DSP, CD79A, TREX1, PTK2B, HLA-DRB1, IFNAR2, NCKAP1L, HRH1, TYK2, MCL1, HLA-C, DNMT1, SERPINF1, CASP5, TGM2, DNAAF5, F12, CTNND1, FCGR2B, PPARGC1A, C9orf72, RTEL1, IL5RA, IL12RB1, TMPRSS2, BDKRB1, CST3, SLC7A11, RNASE3, PRKCZ, MC4R, FIP1L1, PYY, ANGPTL4, DEFA6, MC2R, SCNN1G, MRAP, IL21R, KITLG, PTGES2, SELL, PINK1, LACRT, SREBF2, GPR84, PSMB8, JAG1, NLRP3, SPAG1, COL7A1, IFNL4, AREG, DNAJB13, CEBPB, LY9, MSTN, CXCR4, MAPKAPK2, CD38, RET, ITGB3, CCNO, INHBA, CXCR3, ABCC3, SLC10A2, IL34, NLRP10, NTN1, PRTN3, FTO, POU5F1, TH, GPER1, KEAP1, ALPL, HLA-B, TNFRSF18, AQP5, IL18, CXCL16, EREG, CASP3, MUC4, PARP1, FETUB, ABCG2, FPR2, GAD2, FLT1, TOR1A, NR1I3, PI3, LTA, IRF4, MICA, CARD14, BRD4, KLRK1, NCAM1, CDH1, DOCK11, RFXANK, MPO, IL12B, IFIH1, CLDN2, CAMK4, LIPC, UNC13D, PCNA, MMP13, ADRB2, CRHR2, TNFSF13, CD47, GPIHBP1, ACTN4, CREBBP, FGFR1, CCN3, SAMD9, ODC1, ALOX12, ITGA6, CD83, LCK, TOP1, NCF1, MYH7, IL22RA2, IRF1, IL7, MMP25, MOG, SBDS, BTNL2, REG3G, LTB4R, CFTR, CEACAM3, PROCR, FZD5, TET1, IL22, MUC6, ERN1, GDF5, IL17RB, RBP3, SERPINA3, PRKCQ, AIRE, CCR2, DLAT, VIM, SAA2, HAMP, SIRT1, HAVCR2, SIGIRR, PTPN22, PF4, KNG1, ADAM33, IL31RA, VHL, DNASE1L3, CX3CR1, RELB, ALPK1, NFATC1, PSEN1, UBE2L3, ANXA1, FUT7, VCAM1, LMNA, EGFR, F11, CXCL9, AZU1, FRZB, MTOR, SDC1, GAS2L2, TYR, HNF4A, TFPI, MGST1, JAK2, CFAP298, IL1RAP, HRG, MMP14, CCR3, TREM1, IL32, CYBB, SERPING1, NLRC4, RNASEH2B, IRAK3, CRYAA, C1QTNF3, CCL26, DEFB4A, FRG2C, CD247, ADCYAP1, SFTPC, CIITA, ADM, CDX2, BMP6, ACHE, CCDC40, JAZF1, GJB6, SEMA4D, MGP, AMBP, ESM1, IL27, PLD1, UROS, SCNN1A, TRPA1, TG, CARD9, CARD8, RAC2, C1S, IL1RN, LBR, BTK, NR1H4, PARN, MMP2, NME8, LRP1, PIEZO1, CARMIL2, IL7R, DCLRE1B, TNFAIP6, CTSS, IL26, EDNRB, CD40LG, CXCL12, COG6, MUCL3, NLRP4, TGFBR1, SOAT1, ELAVL1, TRPV4, FOXO1, JAGN1, IL20, CKLF, CCR6, MAP2K2, LTB4R2, CAVIN1, NR1D1, TRIM21, BRAF, AP1S3, DSG1, TOLLIP, CD74, G6PD, HNMT, HLA-DQA1, EPHX1, CDH11, IFNB1, GPT, FZD4, COL1A2, MPEG1, EGLN3, F10, CCL21, SEMA7A, CASP6, RTN4, ICAM1, DDX3X, PLP1, TNFRSF12A, DPYD, GRK2, SLC30A4-AS1, DRC2, BACH2, PRF1, MAPK8, RIPK3, CLC, CARD10, CCL11, MDK, BMP7, IFNA1, SHANK3, KCNJ5, ERCC3, HGF, SERPINA7, GUCY2C, NR1I2, RXRA, MAPK10, TSPO, IGF1R, CCL25, LACTB, KRT5, PNLIP, IL19

Column: mmc2.xls-PPI-name; mmc2.xls-PPI-shared_name
Genes (129): S1PR1, RET, ALOX12, PPARG, MAP3K7, TLR9, PSEN1, CNR1, SERPINE1, ABCB1, NOS2, HSP90AA1, NR1H4, CYP1A2, EPHX1, MMP9, HRH1, NTRK1, DPP4, VCAM1, MME, PIK3CG, ECE1, NR4A1, HSD11B1, ITGB3, ESR2, MMP2, IKBKB, ADORA2A, PIK3CA, TGFBR1, GSK3B, NR3C2, ABCG2, PPARA, HMOX1, OPRM1, CTSG, PDGFRB, PRKCE, MAP2K1, IDO1, SRC, CDC42, ELANE, FYN, MAPK8, AR, CYP2D6, CYP19A1, ADA, ESR1, MPO, HDAC2, PLA2G2A, JUN, TNF, PTGES, CHEK2, TRPA1, SIRT1, NR3C1, PTGS1, PTPN1, DNMT1, TERT, RAC1, HNF4A, KDR, ABL1, PTK2B, LCK, HSP90AB1, PDE4A, MAPK14, ADRB2, F3, MMP1, MMP8, XDH, ACE, JAK2, PTGS2, EPHX2, TRPV1, PRKCD, SLC6A4, ACHE, DUSP16, NOS1, APP, CTSB, CNR2, NR1H3, NOS3, PLAT, ALOX15, HTR1A, CASP3, CASP9, PTPN2, HSPA1A, ICAM1, ALOX5, PIK3CB, CDK4, AHR, PGR, RXRA, HDAC1, MIF, F2, PLAU, RELA, HTR3A, FGFR1, CYP2C19, PTK2, PRKACA, JAK1, HMGCR, MMP3, PARP1, MCL1, CXCR2, CYP3A4, PREP, MAPKAPK2
